Source: Rummagene, which extracts columns of genes from supplementary tables. Genes are given as human symbols even where the study used another organism, and not in the table's order.

Genes (20): ACTR2, ACTR3, ARPC2, ARPC3, ARPC4, ARPC4-TTLL3, B3GNT2, CBLL1, CDC42, CTNND1, KMT2D, MGAT1, SLC35A2, SPTAN1, SPTBN1, STK11, TFAP4, TMEM165, WASL, YTHDF2
Column: mmc1.pdf-7-Unnamed_0; mmc5.pdf-26-Unnamed_0

Genes (20): ACTR10, ADSL, AIF1L, ATIC, B3GNT2, BCDIN3D, BUB3, CCT7, CENPA, CHEK1, DMRTC1, GPI, KDM1A, MED7, NUP214, PTBP2, SERTM1, STK17B, TXN, ZNF619
Column: mmc1.pdf-8-Unnamed_0; mmc5.pdf-27-Unnamed_0

Genes (26): BCAM, CAVIN1, CBS, CD46, DPYSL2, DPYSL3, EFTUD2, EPHA7, EXOSC3, F3, FERMT2, ICAM1, ITGA4, ITGA7, KANK2, LARP4, LGALS3, LPL, LRRC15, MCAM, MYL9, PDLIM5, PRPF38A, SLC44A2, STAT3, TES
Column: mmc1.pdf-9-Unnamed_0; mmc5.pdf-28-Unnamed_0

Genes (1611): AAAS, AARS1, ABCB10, ABCB6, ABCC1, ABCC3, ABCD1, ABCD3, ABCE1, ABCF1, ABCF2, ABCF3, ABHD10, ABHD12, ACAA1, ACAA2, ACACA, ACACB, ACAD9, ACADM, ACADVL, ACAT1, ACAT2, ACLY, ACO1, ACOT8, ACOT9, ACOX3, ACP1, ACSL3, ACSL4, ACTB, ACTBL2, ACTG1, ACTN1, ACTN4, ACTR1A, ACTR2, ACTR3, ADAM10, ADAM15, ADAM9, ADD1, ADGRE5, ADGRG1, ADGRL2, ADO, ADRA2A, ADRM1, ADSL, AFG3L2, AGK, AGPS, AHCY, AHNAK, AHNAK2, AIFM1, AIMP1, AIMP2, AIP, AK6, AKAP8L, AKR1A1, AKR1C1, AKR1C2, AKR1C3, ALCAM, ALDH18A1, ALDH1B1, ALDH2, ALDH3A2, ALDH7A1, ALDOA, ALDOC, ALG1, ALG3, ALYREF, AMIGO2, ANKH, ANO6, ANTXR1, ANXA1, ANXA11, ANXA3, ANXA5, ANXA6, AP3B1, AP3D1, AP3M1, APEX1, APMAP, APOB, APOC3, APOL2, APRT, ARCN1, ARF4, ARF5, ARGLU1, ARHGAP17, ARHGDIA, ARHGEF40, ARL1, ARL6IP4, ARL6IP5, ARMC6, ARMCX3, ARPC2, ARPC4, ASCC3, ASNS, ASPH, ATAD1, ATAD3A, ATAD3B, ATG9A, ATIC, ATL3, ATP11C, ATP1A1, ATP1B1, ATP1B3, ATP2A2, ATP2B1, ATP2B4, ATP5F1A, ATP5F1B, ATP5F1C, ATP5F1D, ATP5IF1, ATP5ME, ATP5MF, ATP5MG, ATP5MK, ATP5PB, ATP5PD, ATP5PF, ATP5PO, ATP6V1A, ATP6V1C1, ATP6V1E1, ATXN10, ATXN2L, AUP1, AURKA, AXL, B2M, BAG2, BAG3, BANF1, BASP1, BCAM, BCAP31, BCCIP, BLMH, BMP5, BOLA2, BRAT1, BSG, BST2, BTAF1, BTF3, BTN2A1, BUB3, BZW1, BZW2, C1QBP, C8orf33, C8orf82, CACHD1, CACYBP, CAD, CADM1, CALD1, CALML5, CALR, CALU, CAMK2D, CAND1, CANX, CAP1, CAPN2, CAPNS1, CAPRIN1, CAPZA1, CAPZA2, CAPZB, CARM1, CAST, CAT, CAV1, CAV2, CAVIN1, CBR1, CBS, CBX3, CCAR2, CCDC102B, CCDC47, CCDC51, CCDC92B, CCN1, CCNB1, CCT2, CCT3, CCT4, CCT5, CCT6A, CCT6B, CCT7, CCT8, CD109, CD151, CD276, CD44, CD46, CD47, CD55, CD58, CD59, CD63, CD70, CD81, CD9, CD99, CD99L2, CDA, CDC20, CDC37, CDC42, CDCP1, CDH13, CDH2, CDIPT, CDK1, CDK2, CDK4, CDK7, CDKN2A, CDKN2AIP, CEMIP2, CEPT1, CFL1, CHCHD2, CHCHD3, CHEK1, CHMP5, CHORDC1, CHP1, CISD2, CKAP4, CKAP5, CKM, CLCN7, CLDN12, CLIC1, CLMP, CLN3, CLN6, CLPTM1, CLPTM1L, CLPX, CLTC, CLU, CMBL, CNN2, CNN3, CNNM3, CNNM4, CNOT1, CNOT9, CNP, CNPY2, CNTNAP1, COASY, COG3, COMMD9, COMT, COPA, COPB1, COPB2, COPE, COPG1, COPS3, COPS4, COPS7A, COPZ1, COQ5, COX17, COX20, COX4I1, COX5A, COX5B, COX7A2, COXFA4, CPNE1, CPPED1, CPS1, CPT1A, CRACR2A, CRKL, CRTAP, CS, CSDE1, CSE1L, CSF1, CSPG4, CSRP1, CSRP2, CSTB, CTNNA1, CTNNA2, CTNNB1, CTNND1, CTPS1, CTSD, CTTN, CUTA, CXADR, CXCR4, CYB5B, CYB5R3, CYC1, CYFIP1, CYP2J2, DAG1, DARS1, DAZAP1, DBNL, DCAKD, DCBLD1, DCD, DCTN1, DCTN2, DCTN3, DCTPP1, DDB1, DDOST, DDX1, DDX17, DDX41, DDX46, DDX5, DDX6, DECR1, DECR2, DEK, DERL1, DHCR24, DHCR7, DHX15, DHX30, DHX9, DIAPH1, DIAPH3, DKC1, DLD, DLST, DNAAF5, DNAH3, DNAJA1, DNAJA2, DNAJA3, DNAJA4, DNAJB1, DNAJB11, DNAJC10, DNAJC11, DNAJC19, DNAJC7, DNAJC9, DNM1L, DPM1, DPM3, DPYSL2, DPYSL3, DRG1, DSG1, DSG2, DSP, DSTN, DTYMK, DUSP23, DUT, DYNC1H1, DYNC1LI2, EBF2, EBP, ECE1, ECH1, ECHS1, ECI1, ECPAS, EDC4, EDF1, EDIL3, EEF1A2, EEF1B2, EEF1D, EEF1E1, EEF1G, EEF2, EFNB1, EFNB2, EFTUD2, EGFR, EHD2, EHD4, EIF1, EIF2AK2, EIF2B4, EIF2B5, EIF2S1, EIF2S2, EIF3A, EIF3B, EIF3D, EIF3E, EIF3F, EIF3G, EIF3I, EIF3J, EIF3L, EIF3M, EIF4B, EIF4G1, EIF4G2, EIF4G3, EIF4H, EIF5, EIF5B, ELAVL1, ELOB, ELOC, ELOVL1, ELP1, EMC1, EMC2, EMC3, EMD, EMSY, ENG, ENO1, ENPP1, EPHA2, EPHA7, EPHB2, EPHB4, EPHX1, EPPK1, EPRS1, ERBB2, ERGIC1, ERGIC2, ERH, ERMP1, ERO1A, ERP29, ERP44, ESYT1, ESYT2, ETF1, ETFA, EXOC4, EXOSC3, EXOSC4, EZR, F11R, F3, FABP5, FADS1, FADS2, FAF2, FAHD1, FAM234A, FAM50A, FANCD2, FANCI, FAR1, FARS2, FARSA, FARSB, FAS, FASN, FASTKD2, FAU, FBXO22, FDFT1, FDPS, FEN1, FERMT2, FGF2, FH, FHL2, FIBP, FIS1, FKBP4, FKBP8, FLII, FLNA, FLNB, FLNC, FLOT1, FLVCR1, FN3KRP, FOLR1, FOXRED1, FPGS, FSCN1, FTH1, FUBP1, FUS, FYCO1, G3BP1, G3BP2, G6PC3, G6PD, GALK1, GALNT2, GALNTL5, GANAB, GAPDH, GAPVD1, GARS1, GART, GATD3, GBE1, GCLM, GCN1, GDA, GEMIN5, GFPT1, GIGYF2, GLG1, GLIPR1, GLMN, GLRX, GLRX3, GLS, GMPS, GNB1, GNB1L, GNB2, GOLGA2, GOLPH3, GOLT1B, GOT2, GPAT4, GPC1, GPD2, GPRC5A, GPS1, GPX4, GPX8, GRN, GRPEL1, GSK3B, GSPT1, GSPT2, GSR, GSTK1, GSTM3, GSTO1, GSTP1, GTF2F1, GTF2I, H1-2, H1-3, H1-4, H1-5, H3-7, H4C1, HACD2, HACD3, HACL2, HADHA, HADHB, HARS1, HAT1, HAX1, HBA1, HCCS, HDAC6, HDGF, HDLBP, HFE, HIGD1A, HINT2, HK1, HLA-A, HLA-B, HLA-C, HM13, HMGA1, HMGCL, HNRNPA0, HNRNPA2B1, HNRNPA3, HNRNPAB, HNRNPD, HNRNPF, HNRNPH1, HNRNPH2, HNRNPH3, HNRNPK, HNRNPL, HNRNPLL, HNRNPM, HNRNPR, HNRNPU, HNRNPUL1, HNRNPUL2, HPRT1, HSD17B10, HSD17B11, HSD17B12, HSD17B4, HSDL2, HSP90AA1, HSP90AB1, HSP90B1, HSPA4, HSPA4L, HSPA5, HSPA8, HSPA9, HSPB1, HSPBP1, HSPD1, HSPE1, HSPH1, HTRA1, HUWE1, HYOU1, IARS1, IBA57, ICAM1, IDH1, IDH3A, IDH3B, IGF1R, IGF2BP3, IGF2R, IGSF3, IGSF8, IK, IL17RA, IL1RAP, IL6ST, ILF2, ILF3, IMMT, IMPDH2, INF2, INPPL1, IPO4, IPO5, IPO7, IPO8, IPO9, IQGAP1, ISOC1, ISOC2, ITGA1, ITGA11, ITGA2, ITGA3, ITGA4, ITGA5, ITGA6, ITGA7, ITGAV, ITGB1, ITGB3, ITGB4, ITGB5, ITGB6, ITPA, ITPR1, JAGN1, JPT2, JUP, KANK2, KANSL1, KARS1, KATNAL2, KCNJ13, KCNK1, KCNN4, KCTD12, KDELR1, KDELR2, KHDRBS1, KHSRP, KIDINS220, KIF23, KIF3C, KIF5B, KIRREL1, KITLG, KMT2C, KPLCE, KPNA2, KPNB1, KPRP, KRT18, KTN1, L1CAM, LAMB1, LAMB3, LAMC1, LAMP1, LAMP2, LANCL1, LANCL2, LAP3, LARP1, LARP4, LARS1, LASP1, LBR, LDHA, LDHB, LDLR, LEMD2, LETM1, LGALS1, LGALS3, LGALS3BP, LGALS8, LIMCH1, LMAN1, LMAN2, LMF2, LMNA, LMNB1, LPCAT1, LPCAT3, LPL, LPP, LRPAP1, LRPPRC, LRRC15, LRRC31, LRRC40, LRRC47, LRRC59, LRRC8A, LRRC8C, LRRC8D, LSM12, LSM14A, LTBP3, LTN1, LUC7L, LUC7L2, LUC7L3, LY6K, LYPLA2, M6PR, MACROD1, MACROH2A1, MAGED2, MAGT1, MAIP1, MANF, MAP1B, MAP2K2, MAP2K3, MAP4, MAP7, MAPK1, MAPK1IP1L, MAPKAP1, MAPRE1, MAPRE2, MARCKS, MARS1, MAT2A, MAT2B, MATR3, MBNL1, MBOAT7, MCAM, MCCC1, MCCC2, MCM2, MCM3, MCM4, MCM5, MCM6, MCM7, MCU, MDH1, MDH2, ME2, MET, MFN1, MFN2, MGMT, MGST1, MGST2, MGST3, MIF, MIMS1, MKI67, MMS19, MNS1, MOCS2, MON2, MPC2, MPDU1, MPZL1, MRC2, MRPL10, MRPL12, MRPL16, MRPL37, MRPL4, MRPL44, MRPS34, MSH2, MSH6, MSLN, MSN, MT-ATP6, MT-CO2, MTA2, MTAP, MTCH1, MTCH2, MTDH, MTERF4, MTFP1, MTHFD1, MTHFD1L, MTOR, MTPN, MUC1, MUC16, MVP, MYADM, MYD88, MYDGF, MYH14, MYH15, MYH9, MYL6, MYL9, MYO10, MYO1C, MYO1E, MYOF, MYORG, NACA, NADK2, NAMPT, NAP1L1, NAP1L4, NAPA, NASP, NCAPD2, NCAPG, NCAPH, NCDN, NCEH1, NCKAP1, NCLN, NCSTN, NDC1, NDFIP1, NDUFA10, NDUFA13, NDUFA5, NDUFA6, NDUFA9, NDUFB10, NDUFB4, NDUFB9, NDUFS1, NDUFS2, NDUFS3, NDUFS8, NECAP2, NECTIN2, NENF, NHERF1, NHERF2, NIBAN2, NLN, NME1, NNT, NONO, NOSIP, NOTCH2, NOTCH3, NPC1, NPEPPS, NPM1, NPM3, NPR1, NPR3, NPTN, NQO1, NRP1, NSDHL, NSF, NSUN2, NT5C3A, NTMT1, NTPCR, NUBP2, NUCB1, NUCLEOLIN, NUDC, NUDT16L1, NUDT21, NUFIP2, NUP155, NUP160, NUP188, NUP93, OCIAD2, OGFR, OGT, OLA1, OPA1, OSBPL10, OSBPL7, OSBPL9, OSTC, OTUB1, OXA1L, OXCT1, P3H1, P4HB, PABPC4, PABPN1, PAICS, PAIP1, PALLD, PALS2, PAPSS1, PARK7, PARP1, PBXIP1, PC, PCBP1, PCBP2, PCCA, PCCB, PCDH7, PCLAF, PCMT1, PCYOX1, PDCD2L, PDCD6, PDCD6IP, PDE3A, PDHA1, PDHB, PDIA3, PDIA4, PDIA6, PDLIM5, PDLIM7, PDS5A, PEF1, PELO, PEX11B, PFAS, PFDN2, PFDN6, PFKL, PFKM, PFKP, PFN1, PFN2, PGAM5, PGD, PGK1, PGLS, PGRMC1, PGRMC2, PHB1, PHB2, PHGDH, PIEZO1, PIGK, PIGN, PIGS, PIGU, PITRM1, PKM, PLAA, PLAUR, PLD3, PLEC, PLEKHA2, PLIN3, PLK1, PLOD1, PLP2, PLS3, PLXDC2, PLXNA1, PLXNB2, PLXND1, PNP, PODXL, PODXL2, POLD1, POLD2, POLE3, POR, PPA1, PPIA, PPIB, PPIG, PPM1G, PPME1, PPP1R12A, PPP2CA, PPP2R1A, PPP2R2A, PPP6C, PRAF2, PRDX1, PRDX2, PRDX3, PRDX4, PRDX5, PRDX6, PREB, PRKAR1A, PRKAR1B, PRKCSH, PRKDC, PRMT1, PRMT5, PROCR, PRPF19, PRPF38A, PRPF38B, PRPF40A, PRPF6, PRPF8, PRRC2B, PRRC2C, PRSS21, PSAP, PSAT1, PSEN1, PSIP1, PSMA1, PSMA3, PSMA4, PSMA5, PSMA6, PSMB2, PSMB3, PSMB6, PSMC1, PSMC2, PSMC3, PSMC4, PSMC5, PSMC6, PSMD1, PSMD11, PSMD12, PSMD2, PSMD3, PSMD5, PSMD6, PSMD7, PSMD8, PSME1, PSME2, PSME3, PSMF1, PSMG1, PTBP1, PTCD1, PTDSS1, PTDSS2, PTGES, PTGES3, PTGFRN, PTK7, PTPMT1, PTPN1, PTPN11, PTPRB, PTPRD, PTPRF, PTPRJ, PTPRK, PTPRM, PTPRS, PTRH1, PTRH2, PUF60, PVR, QARS1, QPCTL, QRICH1, QSOX2, RAB10, RAB13, RAB14, RAB18, RAB21, RAB32, RAB34, RAB5C, RAB7A, RAB9A, RABGAP1, RABL6, RACK1, RAD21, RALA, RAN, RANBP1, RANBP6, RARS1, RARS2, RBBP4, RBBP7, RBM14, RBM25, RBM39, RCC2, RCN1, RCN2, RDH11, RDX, REEP5, RELA, RELL1, RER1, RFC3, RFC4, RHBDD2, RHEB, RHOG, RHOT1, RIMOC1, RMDN3, RNF5, RNMT, ROBO1, ROCK2, ROR2, RP9, RPL10A, RPL11, RPL12, RPL13, RPL13A, RPL14, RPL15, RPL17, RPL18, RPL18A, RPL19, RPL21, RPL22, RPL23, RPL23A, RPL24, RPL26, RPL27, RPL27A, RPL28, RPL29, RPL3, RPL30, RPL31, RPL32, RPL34, RPL35, RPL35A, RPL36, RPL38, RPL4, RPL5, RPL6, RPL7, RPL7A, RPL8, RPL9, RPLP1, RPLP2, RPN1, RPN2, RPP30, RPS11, RPS12, RPS13, RPS14, RPS15, RPS15A, RPS16, RPS17, RPS18, RPS19, RPS2, RPS20, RPS21, RPS23, RPS24, RPS25, RPS27, RPS27L, RPS28, RPS29, RPS3, RPS3A, RPS4X, RPS5, RPS6, RPS6KA4, RPS7, RPS8, RPS9, RRBP1, RRM1, RRM2, RSRC2, RTCB, RTF2, RTN3, RTN4, RTRAF, RTTN, RUFY1, RUVBL1, RUVBL2, S100A10, S100A11, S100A16, S100A4, S100A6, S100A8, SACM1L, SAMM50, SBSN, SCAMP1, SCAMP2, SCAMP3, SCARB1, SCCPDH, SCD, SCRIB, SDC1, SDC4, SDCBP, SDF4, SDHA, SEC11A, SEC22B, SEC23A, SEC23B, SEC24B, SEC24C, SEC31A, SEC61A1, SEC61B, SEC62, SEC63, SEL1L, SELENOI, SEMA3C, SEPTIN11, SEPTIN2, SEPTIN7, SEPTIN9, SERBP1, SERPINB5, SERPINH1, SF1, SF3A1, SF3A3, SF3B1, SF3B2, SF3B3, SF3B4, SFN, SFPQ, SFXN1, SFXN3, SFXN4, SH3BP4, SH3GL1, SHC1, SHMT2, SIGMAR1, SIRPB1, SKP1, SLC12A2, SLC12A7, SLC16A1, SLC16A3, SLC16A7, SLC1A3, SLC1A4, SLC1A5, SLC20A1, SLC25A1, SLC25A10, SLC25A11, SLC25A12, SLC25A13, SLC25A17, SLC25A19, SLC25A22, SLC25A24, SLC25A3, SLC25A32, SLC25A4, SLC25A40, SLC25A5, SLC25A6, SLC26A2, SLC26A6, SLC27A4, SLC29A1, SLC2A1, SLC30A1, SLC30A7, SLC31A1, SLC35B2, SLC35E1, SLC38A1, SLC38A2, SLC38A5, SLC39A10, SLC39A14, SLC39A6, SLC39A7, SLC3A2, SLC43A3, SLC44A1, SLC44A2, SLC4A2, SLC4A7, SLC52A2, SLC5A6, SLC6A6, SLC6A9, SLC75A1, SLC7A1, SLC7A11, SLC7A5, SLC7A6, SLCO4A1, SLIRP, SLITRK4, SMAP1, SMARCA4, SMC1A, SMC2, SMC3, SMC4, SND1, SNRNP200, SNRNP70, SNRPA1, SNRPD1, SNRPD2, SNRPD3, SNW1, SNX1, SNX5, SOAT1, SOD2, SORD, SPATA31H1, SPATS2L, SPCS2, SPCS3, SPDL1, SPNS1, SPTAN1, SPTBN1, SPTLC1, SQOR, SQSTM1, SREK1, SREK1IP1, SRM, SRP14, SRP68, SRP72, SRP9, SRPRA, SRPRB, SRRM1, SRRM2, SRRT, SRSF11, SRSF3, SSB, SSBP1, SSR1, SSR3, SSR4, SSRP1, STAG1, STAT1, STAT3, STEAP3, STIP1, STMN1, STOM, STOML2, STRAP, STT3A, STT3B, SUB1, SUGT1, SUN2, SUPT16H, SURF4, SUSD5, SWAP70, SYNCRIP, SYNE1, SYPL1, TACSTD2, TAGLN, TAGLN2, TAGLN3, TAMM41, TARDBP, TARS1, TBC1D15, TBL2, TBXA2R, TCERG1, TCOF1, TCP1, TECR, TEDC1, TELO2, TES, TFRC, TGFBI, THEM6, THRAP3, THUMPD3, THY1, TIMM13, TIMM21, TIMM23, TIMM29, TIMM50, TIMM8A, TK1, TKT, TLN1, TM9SF1, TM9SF2, TM9SF3, TM9SF4, TMCO1, TMED10, TMED7, TMED9, TMEM106B, TMEM109, TMEM126A, TMEM132A, TMEM14C, TMEM165, TMEM33, TMEM41B, TMEM43, TMEM50A, TMPO, TMX1, TNFAIP2, TNFRSF10A, TNFRSF10B, TNFRSF12A, TNFSF9, TNPO1, TNPO3, TNS3, TNS4, TOE1, TOMM22, TOMM40, TOMM70, TOR1AIP1, TPBG, TPI1, TPM3, TPM4, TPP2, TRAP1, TRIM25, TRIM28, TRIO, TRIP13, TRIP6, TRMT1, TRMT112, TSG101, TSLIG3A, TSLIG3B, TSPO, TTI1, TTLL12, TUBA1B, TUBA4A, TUBAL3, TUBB, TUBB3, TUBB4A, TUBB4B, TUBB6, TUBB8, TUBGCP2, TUFM, TWF1, TXLNA, TXN, TXNDC5, TXNRD1, U2AF1, U2AF2, UBA1, UBA52, UBAC2, UBAP2, UBAP2L, UBE2A, UBE2H, UBE2M, UBIAD1, UBXN1, UCK2, UFM1, UGDH, UGGT1, UGP2, UMPS, UNC13D, UNC45A, UPP1, UQCR10, UQCRC1, UQCRC2, UQCRH, UQCRQ, USP10, USP5, USP9X, VAPA, VAPB, VARS1, VASN, VASP, VAT1, VCL, VCP, VDAC1, VDAC2, VDAC3, VIM, VKORC1, VPS13C, VPS35, VWA8, WARS1, WDR26, WDR45B, WDR77, WLS, XPO1, XPO5, XPO7, XPOT, XRCC5, XRCC6, XRN2, YARS1, YBX1, YIF1A, YIF1B, YIPF5, YME1L1, YRDC, YTHDF2, YWHAB, YWHAE, YWHAG, YWHAH, YWHAQ, YWHAZ, ZC3HAV1, ZC3HAV1L, ZMPSTE24, ZNF207, ZNF236, ZNF804B, ZNF862, ZW10
Column: mmc4.xlsx-91073-82_proteinGroups-perseus-Unnamed_3

Paper: PMC13714174
